Paper: PMC4741470
Gene lists read by software from the paper's tables and supplementary files (Rummagene). Names were converted to human gene symbols, whatever the organism studied; row order is not kept.

Column: oncotarget-06-34525.nxml--Symbol
Caption: of dysregulation values higher or lower than cut-off of 2 are shown in Table **1**  Upregulated targets in thymectomised and non-thymectomised infected miceCCL1CCL12CCL2CCL20CCL3CCL4CCL5CD40LCXCL10CXCL11CXCL13CXCL9FasLINFγIL-12bIL-13IL-16IL-1aIL-1bIL-1rnIL-4IL-6LtbTNFTNFsf10TNFsf11TNFsf13bXCL1
Genes (16): CCL4, XCL1, CXCL13, IL13, CCL5, CXCL10, CCL3, CCL20, CD40LG, TNF, CCL1, IL6, IL4, CXCL11, CXCL9, CCL2
